Source: Rummagene, which extracts columns of genes from supplementary tables. Genes are given as human symbols even where the study used another organism, and not in the table's order.

Genes (6): ATP5PF, F2, F3, F5, F7, F8
Column: ao1c05628.nxml--formulation
Caption: of 373 ± 4.65 nm (F2, Figure 1) to 459 ± 4.11 nm (F7) (**Table 2**)  Characterization Results of Luteolin Nanovesicles (LT-NVs)aF1F2F3F4F5F6F7F8pure LT

Paper: PMC8757359
